Source: Rummagene, which extracts columns of genes from supplementary tables. Genes are given as human symbols even where the study used another organism, and not in the table's order.

Genes (1913): KRTAP4-4, CALN1, ECT2L, BCL11B, SLC25A26, LRRC4C, COL9A1, MVB12B, CYRIA, HMGA2, ACTL8, SPHKAP, PLEKHA7, ZHX2, SCARA5, TRAPPC8, MRPL15, OTUD7A, DMBT1, TFCP2L1, HCN4, RASL11B, TRPV2, SH3BP4, PROS1, RBM12, NANOG, RARB, LARP1B, GAPVD1, ARMC12, CHCHD5, TSPAN2, THSD7B, SYT13, DDX20, SECISBP2, CACNA2D3, GRIN2B, ZXDA, TMC3, RLF, FHIP1A, MON1A, OCA2, THAP4, UBE2V2, BAAT, VGLL4, HS2ST1, C7, ADAM2, FBL, KHDC1, PHLDA1, SCN5A, SOS2, ASCC3, PTGER4, MYO10, ADCY1, MARCKS, GNS, HNRNPD, ZC3H12C, PEX11A, GPR107, PRKG2, ADAM17, PCLO, SI, RBP2, HS3ST3A1, HTR1A, COL18A1, PRDM4, DAPK1, C1orf94, TMX3, PGRMC1, STK17B, STARD5, ZNF711, GRM6, FAM9A, SLC9A7, DNAH6, OSBPL10, GNG4, GPR158, CRTAP, DIPK2A, NDFIP2, AMZ1, DOCK3, SGPP1, CAVIN4, CHUK, CD99L2, TOP1MT, ZNF33B, SHH, PHRF1, RPUSD2, PLPP3, MYLK, SACK1B, ATP1B1, ZNF611, ACTL7B, CEP295, FKBP4, FAM219A, GLCCI1, GNB1, IRX1, CSNK1E, ALG10B, FHIT, BMX, PSMA8, GSDME, PPP4R3C, ETAA1, ZIC3, MAGEB5, TMEM233, MYT1L, LRIG1, SLC22A15, KCNIP1, GUCA2B, SOX2, OXA1L, RPUSD1, AK5, SETMAR, CCND1, POU1F1, SPOCK1, ERAS, PFDN4, ATP2B4, NAV3, UTS2, IFNLR1, CDH23, OR6C1, SMARCD3, RBM6, MYO1D, SPANXN1, DIAPH2, LYST, RPL32, PPP2R5C, SGO2, PCSK9, DTNA, FAM204A, HECA, KRTAP19-3, HARS1, EYA1, CCDC90B, NMD3, FBXO5, PIP, SUDS3, DIP2C, NNAT, CPAMD8, NMUR2, KDM3B, KCNB2, PRR32, AADAT, LHX1, TESC, WIPI2, NEB, TMEM17, LYPLA1, DEFB129, CDO1, DIMT1, TMEM232, FRMD4A, C5orf63, CENPE, PCCA, HAT1, ENOPH1, LPGAT1, OTP, ITM2A, ATG7, DPYSL3, OR52W1, GLRX3, SETD2, SMIM18, FILIP1L, CCN3, BMP6, DNPH1, YRDC, KLF16, AACS, ZNF273, BUB3, ACTR3B, CHCHD6, MAB21L3, LTB4R, SMARCB1, MAGI3, ENAM, MLXIPL, MAEA, TGM7, CDKN3, UBE2T, PRNP, PXDN, AGPAT5, TRAM1L1, UTRN, ZNF853, SRGAP3, ZBTB20, FAM114A2, LMBR1, APEH, GFRA1, SLCO4C1, AHSG, MEF2C, MRPS25, MAGI2, BRF2, DCLK2, KCNH5, SRD5A2, RLIM, GALNT11, F11, TSHZ1, SGIP1, CACNG3, PRDM2, SYVN1, TBC1D5, ZDHHC14, NMNAT3, CDR2, CARMIL1, THSD7A, ZZEF1, FGD5, ZFHX3, SLC9C2, HS6ST2, HELQ, H3-3A, SUCLG2, TENM2, FBN2, KBTBD8, PAQR9, CMC1, GALNTL6, OLFM3, NEMP2, HMGB4, XYLB, SERP2, SUSD6, GALNT2, SGO1, BCL2L11, COBL, ETS2, OS9, SEC61A1, SLC8A3, SORBS1, MARCHF9, STEAP4, CYP2C8, AOX1, KDM4C, PCDH15, SPTLC2, PWWP3B, SS18, ZNF567, MTRFR, EFCAB3, CABIN1, ZNF229, ANK1, OR6K2, PRICKLE2, MGAT4A, TMEM254, HEY1, MGAT5B, STRIT1, MAP4K4, CFAP300, PDZD4, MTHFD2L, FZD7, FRS2, CYLD, TUT4, SLC30A10, SLC16A12, NFIB, USP44, NUP210, CEP112, CMAS, PBRM1, XPNPEP1, SESN3, RGS2, RPS6KB1, STUM, RPH3A, MEMO1, ZNF320, ATXN7L1, GAREM2, DNAJC24, PTPRG, GLS, RIMBP2, BRINP2, ACIN1, PDE11A, EIF4E3, HIVEP1, C7orf25, TAC1, DNAJC10, BRCC3, TSR2, ETFBKMT, NGB, ADAMTS1, HAPLN1, SYN3, PLEKHM3, BCL9, ALKBH3, MEOX1, DZIP3, DDX53, UNC5D, VEZT, GTPBP8, TMEM135, HECTD2, IKBKE, MBL2, TRAPPC2, PDHA2, TTC39B, FOXP2, ADAMTSL1, BBS10, PLEKHG1, LGR6, CTPS2, KCTD4, ALCAM, KHDRBS2, SEMA3B, UBE2QL1, PRG4, BEST1, DCDC2, STK26, IPO8, ROBO2, TSN, GYG2, PTGDR, MOCS1, COL8A1, PRPS2, ZNF275, TUB, NDUFC1, NCAM1, LACTB2, PHACTR1, SYNJ2, CRISPLD2, CACYBP, RBM20, COTL1, ADSS2, PTH1R, USP46, EPB41L4A, C11orf24, KBTBD7, CFAP299, BICD1, PCDH18, ODC1, FSTL5, PLCL1, ALDH1L2, CCDC3, CTH, CELSR1, RHOT1, HECW2, ELMOD3, BARX2, RAB40A, RHOU, RPA4, FOXP1, SLC22A1, TMEM182, ZNF8, HECTD4, JADE1, UBA3, TEAD1, XCR1, CCNY, ANKRD46, LCORL, MYB, IGFL4, RFTN2, ITGB6, BUD13, BANF2, GUF1, ETV1, SCARF2, KIF6, RPTOR, FYCO1, CA2, ADCK2, SASH1, TSPAN18, LAMP2, TMEM252, MKLN1, CPZ, SLC39A8, FMN2, NEDD1, GALNT17, CCDC170, ADAM15, MCRIP1, DTNBP1, ARID1B, CTNNAL1, ZFAND5, ZNHIT6, HS3ST4, FIS1, ADRA2A, RD3, ZNF638, ANKRD50, PLEKHB1, KEL, SHOC2, MAST4, CARNMT1, HMGB1, UPB1, TMEM38B, TRIM67, MCC, TPBGL, SLITRK6, FOXN1, TDP1, WIPF1, KATNAL1, AKT3, TSEN2, JAKMIP1, RUSF1, CTAGE1, WDR83, PSD3, UNK, DAAM1, PPP3CA, FLYWCH1, NR5A1, PDHB, ATP2C1, WDR89, CD47, DMRTA2, TDRD1, ATRIP, CYSTM1, SMURF1, ADAMTS9, ATL1, BCAS3, KCNK9, HYAL1, SMCO4, GHRL, LYZ, AFAP1, PGRMC2, PURG, PPDPFL, CYLC1, MANF, DGKB, FTCDNL1, TFEC, UEVLD, GPATCH8, AGPS, CACNA1A, BAP1, ZNF716, EFCAB5, ARPIN, FOXK1, NEXMIF, SAV1, TANC1, TAFA2, NRG4, AIG1, ATP11C, GGACT, TECRL, INTS2, TMEM18, ACTRT1, ZNF621, TCEAL7, ARL6IP5, CELF4, SMIM24, SNX29, OR8B8, BCHE, NR1H4, GALNT14, GRAMD1C, PZP, WWOX, ATG5, TOX, FAM110C, PPM1B, LYPD6B, LDAH, ZNF544, TMEM108, TIPARP, KIAA1217, NALF2, VPS13A, CHRDL2, DNAH12, CHAMP1, NRK, TENT5D, RAB13, CAPN13, COX5B, VSIG2, SLC24A4, STXBP4, DENND1A, HTR1F, DMD, VDAC3, GNPTAB, VAV2, SLC7A8, PRKCH, GADD45B, XCL2, SPOCK3, FUT8, IHO1, ANKFN1, DSP, SLC44A5, INSR, SAP130, CPNE2, UNC80, ZNF217, NPSR1, NT5DC1, TEX29, CSRP2, GOSR2, GPC4, ZNRF2, RAP1B, NICOL1, CSMD3, TAF4B, S100A11, LNPEP, SDC2, SLC22A9, NDC1, CPNE9, TFAP2B, NUP35, EPHA3, CSTPP1, TAFA4, PAWR, TOPAZ1, ACRV1, PLS3, PBDC1, ZNF180, C10orf120, TOM1, FAM25A, CCNJ, SPATA2, CDK13, GALNT16, PTPRJ, CD83, VWC2L, MIS18BP1, PLPP2, TSHZ3, PDZRN3, KCNIP2, PLA2G7, HOOK1, NXF2, MAD1L1, FAM170A, LRMDA, PCDH9, IPCEF1, CEP164, ZNF616, KCTD12, LRRC17, DYNC1I1, CAND1, AP3S1, CHIC2, XKR9, NOL4L, LGALSL, PRMT3, RAB3GAP1, JPH2, TNFRSF21, SHCBP1L, KIAA0040, AR, RBMS3, SIM2, FGF4, TPBG, ELOA, DNALI1, WDPCP, NT5E, OSMR, DTL, GPAT3, RDX, GNA12, CBLN1, AGAP6, FHOD3, DDX3X, SH3KBP1, TXN, ONECUT1, BMP5, TECPR2, CNTNAP5, ARHGEF16, COL22A1, JAZF1, KCNA5, WDR31, KIAA1143, SPATA13, USP29, ZNF165, LHFPL1, ZNF208, PTPRO, FAT1, ELK4, ZNF141, DRC8, PABIR3, GRAMD2A, PHC3, SPECC1L, HEATR5A, PCTP, RNF220, COMMD10, WNT5B, FZD8, CACNA1C, ILDR1, SETD3, CLMP, GMEB1, SLC7A11, MAOB, TRAIP, ATP12A, ICA1L, LCE4A, DYRK4, CETN3, ENTREP1, STYX, MTUS1, EGLN1, GRM7, ULK4, STXBP5, UBE2D3, KCNK13, LRRC7, SNX2, RSPH3, HSPH1, RIPK2, LRIG3, COL14A1, MTHFD1L, ZNF800, VPS54, ZSWIM8, WDR64, LRRC38, INSL5, PRR20D, KLHDC4, ARHGAP36, APTX, TBX2, FYB2, GGPS1, ZBTB18, SPACA3, COL25A1, TBC1D4, SMAD3, TCFL5, TMEM69, ZNF558, SMYD2, GPATCH2L, TMEM121, CMYA5, MAP10, DGKH, LIMS1, BACH1, DDHD1, POLQ, EPHA4, LARS2, AEBP2, RTL4, SYNCRIP, ENTPD1, RYK, ZFPM2, NR3C1, TTN, PTBP1, CAPN7, TGIF2LX, PLA2G5, CNTLN, SDK1, EQTN, ACP3, GNAI1, KLF13, CUL3, RNF216, ITSN1, FAM177A1, GLB1, ERCC4, STK39, DDX59, FAM161A, IDH2, WBP2NL, GAS2L3, PSAT1, ATP7A, PPP1R3A, TANC2, HRG, CYC1, CAMTA1, EIF2D, KCNH7, PNMA5, HORMAD2, IGSF21, H2BC21, EPB41L3, IDE, FAS, SMAD9, RYR2, DYNC1I2, SLC38A9, HECTD1, NUDT4, ZNF618, GBP3, ITPR2, BRINP1, MBNL1, ST3GAL1, DCBLD2, TLE1, BRWD1, RASSF9, CDYL, TCEA3, PEX2, CD14, INO80D, KRTAP1-5, CD226, PCBD2, OR13A1, TTC17, LRATD1, ARHGAP44, PLEK2, GPR156, HUWE1, QPCT, EPHX1, EDA, MTERF1, PRDM5, RALYL, SLC16A7, CRNN, STK38, B3GALT2, MAP3K15, C1orf74, VAMP4, STS, SFTPD, HDAC9, KLHL27, MACROD2, MAPRE1, SBF2, ZFP36L1, SMC2, KIAA1328, MAML1, VIM, SAMTOR, RIT1, HBS1L, INPP4A, GUCY2F, CLIP1, TSGA13, CPOX, VWA8, ARHGAP28, FIGN, GHITM, ZNF420, CTNNB1, POU3F4, SFMBT1, OTOR, SRGAP1, GEMIN6, SPATA17, NOAZFP, ANKRD7, KCTD5, LMF1, ZDHHC15, RTN1, ZC4H2, TRIM5, SEMA3A, EXOG, NR0B1, DNAAF6, PHF8, GJA4, ZNF674, DACH1, PRKCE, GPAM, ATP11B, KCNV1, PARVG, UCK1, NIT2, PLBD1, SGSM3, SYT14, GNG12, HFM1, IL12A, SLC1A3, MMD, CKAP5, CD80, TPK1, HBP1, KTN1, STK31, HMMR, UPP2, STON1, CPEB3, CWH43, RFT1, SHISA6, MAP3K5, FREM1, SLC26A2, TTC8, BMPR1B, AMBN, DHX9, GPR6, ZNF423, TCF4, TIAM1, CCNH, RAPGEF4, LNX2, ZMAT1, P2RX7, PTPRK, REPS1, FGF23, ANAPC7, SPTSSA, MYO18B, SLC16A2, PTPN9, RUNX2, STAC, USH2A, ANGEL2, FHAD1, BANP, AGBL4, LEPR, SATB1, PCP4, PCDH20, LYPD3, MAGEC2, VCX, PNPLA4, SIAE, ARRDC3, NXPH1, MMS19, LDB2, SCFD2, RGS7, SLIT3, KBTBD2, OR10AD1, RUBCN, GJA5, SHC3, FBXO33, CNOT6L, AKAP6, FNBP1, KCNJ2, SPOCK2, RNF41, NUDT21, RBM41, CCK, COPS9, SLC39A10, MDGA2, TMEM89, EXTL2, SDHAF3, HABP4, SLC19A1, NDUFA12, TBCA, CCSER1, MAPK10, UBN2, RPS13, GMPS, FAM47C, SORL1, KANK1, RHOB, TENT5C, MGST2, PRRC2C, ASB18, CSNK2A2, LRCH3, SERPINA9, ZNF98, AAK1, PWWP2B, RGPD3, XKR8, DYNLT3, PPP2R5A, FGF18, ASAP1, COL23A1, KCNK1, CCDC138, ABAT, CARD11, TBCE, RGS22, GNG7, SAMSN1, NFIA, DPH1, RBL2, ELAPOR2, ESF1, EBNA1BP2, CYB5R4, KPLCE, SGCD, C4orf33, SEPTIN7, LARGE1, AZIN1, IFT54, DKK1, ZDHHC23, SOCS7, CBLB, FERMT2, SMC1B, SPACA7, TMEM184C, OR10V1, RXRG, SSC5D, EVL, PRP4K, CYP4F22, GABRP, IFT70A, TLK1, BRINP3, REEP1, CPA2, RASSF8, PHACTR3, HELB, CRLF1, CD82, AKAP7, DLG3, PUM1, RUNX1, PDK3, ATP2B2, M6PR, DNPEP, GALNT13, ASCL2, SLC35D1, RGS5, EEF2KMT, MAPK8, DNMT3A, NR5A2, ZNF385D, WDR44, PMFBP1, TAF1, CHRAC1, SSUH2, CEP97, ITGB1BP2, SYPL1, DNAJB4, CYTH4, NELFB, PIGA, BARHL2, LRRN1, CDH18, MAP2K5, FGF13, CASR, FOXA1, B4GALT1, UBE2E1, SGPP2, SLMAP, RARS2, TRIO, KCNMA1, RFTN1, KIF2B, LRFN5, PCP4L1, GPR132, SLC4A10, HERC4, DHX30, CGB2, KIF21A, CCL26, NPAT, TDRD5, TCERG1L, MOSPD1, TMEM131, STRA8, STX16, HTR1E, MOBP, TSPAN17, ASH2L, UBXN2B, SLC22A2, ELF2, ZNF219, SAE1, CCDC66, FNDC1, RAD54L2, SLC7A9, FRMD4B, MAP3K7, RSPO3, MPDZ, SLFN11, DCAF12, PCNX2, LSM3, ECI2, CCDC171, FCRL1, LRRC49, DPF1, STEAP1, PLPP6, TMEM114, ITGB3BP, PRKAR2A, SSR2, PFAS, ZBTB9, PLXNA2, AP1M1, GATA3, TRAK1, SLCO3A1, FZD10, EYA4, SMARCA1, DAD1, ALMS1, WSCD1, CYP26B1, NXT2, RND3, VIL1, NEDD9, IPO5, SAMD3, PARD3, ACTBL2, TMEM132D, CHRM3, ATAD2, SV2B, RPS6KA2, MYO16, TRAPPC3L, GRM3, CPNE8, OXTR, CALD1, STT3B, SNX27, CD84, ARRDC4, ADGRG6, ITGA6, KIF15, SSBP2, PCGF6, ELL2, TAF10, TOGARAM1, DUSP9, RB1CC1, KIF2A, WT1, ADAMTS20, CD86, VPS36, BRWD3, C1orf87, INSC, DOCK10, STIL, MAT2B, MDH2, ENOX1, EFCC1, ZNF648, TAF6, FAM194C, ABCA3, KDM2B, WDR72, CACNA2D2, NSG2, LIX1, FAM78B, QDPR, WWC1, TPRG1L, NUF2, ABHD5, OXR1, GEMIN8, ERC1, CCR3, PREP, CDK17, NHS, EFCAB11, KRABD4, PKD2L1, AKAP12, C1orf21, CDH5, NOVA1, PCDH17, LRRC40, UBE2N, ESD, POTEA, H4C8, CBFA2T2, DUSP1, RAB39A, DARS1, SPINK2, MAGI1, GLOD5, TCEAL4, MROH9, FANCC, SLC46A1, MCTP2, NCF2, GPR68, CRACDL, SCN8A, SMC6, SPRY2, TPM1, FCRL5, KCNT2, ADGRL3, TIAM2, GFI1, CRYBB2, FAM43B, ASAP3, VGLL3, KCNU1, ANKRD28, PBX1, NUMB, ZFYVE28, FOXA2, TXNL1, RAPGEF1, TBL1X, NR2C2, KCTD18, KLF5, TNFAIP3, NECTIN1, CPAP, DMRTC2, SLCO5A1, GPBP1, ZNF557, AHCYL2, DGKI, POU2AF2, PRIM2, PLEKHO2, ZRANB3, DCLK3, FSHR, PRKAR2B, MAGEE1, CEP128, MARK3, UBR2, CREBBP, FGR, CTNNBL1, ASAH1, TNPO2, MAP7D2, MC3R, AFF2, ARMC1, DLK1, MYL7, NRP1, NLGN4X, GOLGA6C, IFNE, RAP2B, STON2, NELL2, CFAP44, TET2, H3C6, ARPC2, SLC30A8, SLIT2, CFAP20, SOD1, CRIPTO3, CRP, PTPRM, ERGIC1, VIPR1, AQP4, JADE2, NEURL1, AASDHPPT, BEX3, SRPK2, ZNF777, TNRC6B, NPTX2, BEND4, KLHL4, GPR19, PKIA, GRIK2, CTNNA2, OTOL1, PRSS54, OPRM1, PDCD6IP, USP30, PJA1, PFKP, SCN11A, FBXO34, NUTM2G, GGH, FANCB, FAM171B, RAB2A, ALK, KCNK5, CEP170B, HMCN1, CCNB1, DAG1, BTBD8, MECP2, JARID2, KCNMB1, ZNF622, KLF4, PPP1R12B, CLDN34, TMCO1, SNX7, GPC5, AKIRIN2, SVOPL, SH3D19, TXNRD1, DRD5, ARF4, ST18, ZCCHC13, MON2, DNAJC15, DOCK2, ARMCX2, VWA3B, SUSD1, RAD51B, PPP2R2A, ZNF493, OTOGL, TRPA1, SETD1A, PATJ, QTRT2, GRIA3, KRTAP4-12, NR2F2, ISX, SLC35F3, PPARD, TKT, CRYL1, H2BC11, GNA14, CNTNAP2, FAM241A, TLR5, ENAH, GLRA2, RFFL, KAZN, INTU, CTHRC1, TBX3, GRAP2, PACSIN2, HHIP, DLGAP1, TJP1, VRK2, TSPAN11, DDX21, ADCY10, CYBRD1, BNIP2, AUTS2, NUP42, CDK15, ZNF445, XPR1, PHKA1, TFDP3, FAHD2B, RC3H1, KRABD3, DUSP5, SOS1, NCOA1, VAPA, PTPN5, TBL1XR1, RPS6KC1, GMDS, RIOK2, ASIC2, SCAF8, LRCH1, GPHN, NHSL1, TPRA1, ACKR2, PPFIBP2, SUN3, OLIG3, NUCB2, CFAP61, EPB41, RPL5, SPPL3, PPT1, SPIC, SLC44A1, FAM135B, SIM1, SPRED2, GREB1L, PKP1, EIPR1, CTNND1, NFE2L3, PPP1R13B, STMND1, IQCJ-SCHIP1, ZNF100, PFKFB4, COPS8, MID1IP1, UNC79, ATP6V1H, RBFOX1, RPGRIP1, PSMC1, GRK4, CTIF, PLD5, CDCA4, SP3, LRRIQ3, SEPTIN11, DHFR, POT1, ICA1, TRAPPC12, KBTBD6, COL4A2, ANKS1B, LOC389831, MSI2, RDH10, SIAH3, OSBPL9, ARHGAP35, RPS4X, IGF1R, PRR14L, CLMN, KLRC1, POLR1A, CDKAL1, OSBP2, CLINT1, DIPK1A, PTPRD, ARFIP1, PYROXD1, KCNJ6, FGF1, DNAH1, ANXA1, EREG, WARS2, GOPC, PPARA, DPP4, CCND2, BTBD3, PREX1, POPDC2, RAB4A, PTPRZ1, L1TD1, TFAP2E, TEX11, SEC23IP, BBS9, TNS2, ATXN7, GCLM, ERC2, ADAR, WASF3, SLC18B1, R3HDM2, SFSWAP, EIF3E, CACNA2D4, EDN2, DAP, RTL5, GIPC1, NFKBIZ, JAK1, PCDH10, ZNF736, VEZF1, ACSM6, TBC1D1, GARIN1A, IL1RAPL2, STOX1, FAM13B, PRMT6, COX10, SP100, UBQLNL, FMR1NB, ZNF573, EIF2S2, KCTD3, MLF1, BKGD, KIF13A, CCDC28A, CDH7, PRXL2C, KLHL36, DEFA6, BBX, SLC8A1, LIFR, CCDC60, ST6GALNAC5, MYH11, MEX3B, TMTC2, TCP11, STOML1, SHISA2, MTNR1B, RHAG, NBPF14, PLK2, NTM, MCCC2, NCMAP, KNOP1, SPIDR, CT83, METTL15, MAP4, USP8, OR2AT4, ZNF233, FGD1, TRIM24, FRMD6, ZCWPW2, TMLHE, ASXL3, SERPINA1, PPFIBP1, OR9A4, NUDT12, DPP6, DUSP19, C6orf118, GARIN6, NACA2, ENOX2, MKI67, SNX19, TLE4, IRAG2, QKI, DENND4A, PCNX1, IL36A, GPX3, SNX10, MYRIP, KALRN, FRAS1, RBMS2, AKAP9, FNBP1L, DYNC1H1, FAT4, IL17RD, PRSS38, ADAMTS17, ZNF592, TNFSF4, TLR2, OR4F15, MOXD1, ZFAND6, NUP205, PGK1, KPNA3, STK33, GCNT3, EFNA5, ANKRD55, HS3ST5, RALGPS1, EGR2, MIEF1, PNRC1, SLC17A1, RIMS2, KLHDC8B, PLA2G4A, AKTIP, NOS1AP, PID1, ECHDC1, NEGR1, SNRK, RBMXL3, SLC30A5, GLMN, GRID1, POTEG, RAB2B, BEND2, IL18R1, FRG2B, COL12A1, SAMHD1, FTO, ARX, LHX8, ANKEF1, ATP5MC3, RFPL4B, WHRN, SEC11A, TNIP3, MYO3B, GPN3, CPVL, PRKCB, MAF, LRIF1, RAPGEF2, NRXN3, CH25H, MLYCD, SKAP1, SLC12A6, ST6GAL1, TBC1D20, CFAP20DC, ST8SIA4, CMTM7, NUB1, MTX2, CRTAM, SEC61G, G3BP1, FMO4, ENTPD8, S100G, VWC2, PLET1, GYPC, RAD21L1, PTBP2, SLITRK1, KCNIP4, RETREG1, SSMEM1, SCAPER, FAXC, MRGPRX2, ARC, TP53TG3, IFI16, NKAIN2, ANKRD11, YARS2, FAM81B, CAV2, C3orf62, MLEC, PRDM13, CDCA7, TNS3, SLC9A6, NMBR, SHROOM4, SPON1, ZNF608, SKOR1, KRTAP19-8, C10orf88, RGS16, LANCL2, DIP2B, DEPDC5, AJAP1, TMEM59, ANXA10, GBX1, DAZL, CDC42EP4, ZNF521, BRPF3, HCLS1, NYX, SPTY2D1, CEP85, RHEX, EHBP1, PA2G4, PKHD1, MNAT1, GPATCH2, TTC7B, STK32B, PISD, TENM1, CCNJL, RERE, SH3GL3, MYLIP, ZNF765, FOXN2, SIX6, MORF4L1, ROBO1, NEK10, SCYL3, LUZP2, SPINT3, ZNF729, SNX11, DAB1, NLGN1, HELZ2, ADGRV1, CALCB, NFAM1, CD109, COQ5, TP53TG3B, FTH1, SMIM11, MARCHF8, PIRT, SPIN1, LBH, SEMA3F, DCAF12L2, ASB1, KLHL13, PTPN11, TSPYL4, DCAKD, NETO2, OR4D5, SYNDIG1, FILIP1, IL17RB, NCOA5, GLI2, RORB, CLIC4, CLASP1, VHL, RBM3, TMEM229B, FLVCR1, SFXN1, PRICKLE1, OR4D6, CXXC5, VPS45, DUSP6, GATB, BTD, VPREB1, COLGALT1, HAO1, PPA1, PTK2, HSF2, CADPS, GALNT15, PRKX, UFM1, PCSK5, IRS2, MKRN2, PPM1D, CEP350, ASB11, RIPOR3, DPYSL2, HCK, AMOT, TENM3, ZNF860, CD44, LRRN2, ADGRL2, COXFA4, CTNND2
Column: Table_4.xlsx-WT_annotation-SYMBOL
Caption: expected, between the WT and E1-HEK293 ChIP-seq many target genes were shared (1564 genes, **Supplementary Table 4**)  WT and E1 HEK293 ChIP-seq (GSE145940) annotation with R package ChIPseeker, including the overlap between these datasets against MGG8TPC experiment. GO terms for each experiment were obtained by using gProfiler  Click here for additional data file

Genes (1918): PRG4, HMGB1, EPB41, FREM1, MYT1L, BTD, RASSF9, TIAM1, CETN3, SLC16A2, CCDC3, CD80, KIAA1143, STUM, AGPS, RBFOX1, PRDM2, CH25H, IPO8, CDCA4, THSD7A, TAF10, MAPRE1, TMEM38B, TNFSF4, DIP2B, STK17B, DGKH, ZNF229, BNIP2, AKT3, STK31, ODC1, MECP2, NLGN1, TFAP2B, SYT13, CRYBB2, TSGA13, PLCL1, RAB40A, RAP2B, CXXC5, BAGE3, TPBGL, DAB1, PWWP2B, EIF2S2, COL23A1, LBH, B3GALT2, ZNF716, DNMT3A, ZDHHC14, ATP6V1H, TIAM2, YRDC, PTH1R, DGKI, ZFHX3, TUT4, CCR3, ENAM, ENTREP1, FRS2, G3BP1, GOSR2, NUB1, ZSWIM8, ATP5MC3, SLC44A5, CALD1, PPP2R2A, RUSF1, DMD, DOCK3, EHBP1, FGF1, QDPR, CRACDL, KCNT2, NEXMIF, SMC6, HBP1, NT5DC1, UFM1, CBLB, AQP4, ATP2C1, CDH23, RFTN2, GARIN6, CMTM7, CEP295, WNT5B, CD47, BTBD3, TOP1MT, STON1, DGKB, RFFL, ABHD5, EFCAB11, DNAAF6, RAB3GAP1, TRPA1, CWH43, OR6K2, GGH, COPS9, MIEF1, MOXD1, SLC35D1, NUF2, PID1, ETV1, GOLGA6C, SNX19, NHSL1, BTBD8, VRK2, FAM9A, PREP, DNAH12, NR5A1, ARC, PDHA2, FHOD3, CAPN7, MKRN2, MON1A, IFI16, KCNJ6, FAM114A2, MYO16, SOD1, HSPH1, VAPA, NEDD1, VWA8, SLC44A1, LHX1, DCLK2, PRR20D, PRMT6, KCNB2, CCL26, ATP1B1, DLK1, SACK1B, FGF4, LARGE1, DLGAP1, OSBPL9, SPOCK1, LTB4R, KBTBD7, GMDS, SUN3, RPH3A, SAE1, ATP11C, SH3GL3, FAT4, DIAPH2, CGB2, KCNK13, FRMD4B, PTPN9, NOL4L, KHDRBS2, DZIP3, HELQ, DKK1, EPHA3, ITGB3BP, RBM12, TMEM17, MACROD2, ALKBH3, KIF2B, ARPIN, ASH2L, NEGR1, PSAT1, FBN2, PLXNA2, SETD2, SMARCB1, RARB, ITGB6, DCLK3, IL36A, ZNF736, NAV3, CD99L2, SLCO3A1, ZNF141, SCAF8, SFXN1, TXNRD1, AAK1, NUTM2G, CHRM3, MLF1, USP46, GALNT13, GIPC1, NDUFC1, ZBTB9, MTRFR, NRG4, CAND1, WHRN, SCN11A, TECPR2, SH3D19, BCL9, SFSWAP, FNDC1, ZNHIT6, MAP3K5, CCDC60, PXDN, ERAS, PPM1B, SRD5A2, SEMA3A, TGIF2LX, HMGB4, DDX20, MAP7D2, DCAKD, DCAF12, HEY1, PCP4, AUTS2, B4GALT1, ACTR3B, PCCA, KCNJ2, BRF2, PDZRN3, CTIF, HORMAD2, AP3S1, KTN1, TMEM69, JAKMIP1, RBMXL3, PATJ, VPS13A, GATB, TLK1, TBL1X, RUNX2, SPOCK3, RIPK2, CLIC4, MGAT5B, NACA2, SLIT3, VWC2L, BEST1, WDR83, ALG10B, CRISPLD2, XKR8, GLI2, SLC26A2, VEZT, SIAE, UNC5D, DPH1, TJP1, GRIN2B, PGRMC2, AMZ1, SSBP2, FRG2B, MKLN1, KCTD12, ARHGAP28, OSBP2, PHF8, PAWR, MAD1L1, PPP2R5A, RC3H1, WDR31, NDUFA12, PEX2, REEP1, TMEM121, CCNY, CACNA1A, ASAP3, PRIM2, ETFBKMT, ARMC12, ARPC2, SPTSSA, HS3ST4, SGCD, LPGAT1, MAB21L3, NTM, POLR1A, GABRP, OS9, LRRC40, BANF2, SLC22A9, SDC2, GPC4, MAGI1, IRX1, SPINK2, FOXA1, CDH7, USP44, C4orf33, PRDM4, GPR6, MID1IP1, CACYBP, ASB1, PRXL2C, TFDP3, CDR2, IGFL4, TNIP3, LRATD1, CRNN, LIMS1, SPANXN1, PCGF6, ZNF860, SHCBP1L, MAGI3, SLC30A10, GNPTAB, KEL, TLE1, KDM2B, SIX6, PHLDA1, DEFB129, RASL11B, MTCL3, SMC2, SUSD6, DNAH1, PCDH10, DDX21, PLEKHO2, ANKFN1, H3C6, NUDT12, FAM204A, STS, PCSK9, GEMIN6, GNA14, ANXA10, CDO1, BRPF3, NMUR2, ATRIP, PEX11A, PFKP, GPATCH8, TOPAZ1, CPNE9, FHIT, BMPR1B, BRWD1, RAD51B, GGACT, MYLIP, SLC39A8, ACTL7B, TGM7, WDPCP, ADAMTS1, ITM2A, PLBD1, MGST2, WT1, GLB1, TENT5D, ADAM15, ERGIC1, NPBWR1, VSIG2, TAF4B, C7, TFAP2E, NELL2, LANCL2, SETMAR, FAT1, TMCO1, LHX8, ARMCX2, TENM2, FOXP1, GNG7, KCNIP2, CFAP20DC, CRTAP, ZNF800, EFNA5, RETREG1, AMOT, CHCHD5, BBS10, USP30, BMP5, DAD1, NUP42, GLMN, CPZ, CTNNBL1, CDK15, ARFIP1, MYL7, COL12A1, CALN1, ZNF648, IQCJ-SCHIP1, PRR32, CCDC66, RSPO3, RBM3, RIPOR3, ZNF674, GAS2L3, GGPS1, OR9A4, HMMR, HDAC9, ASB11, ADSS2, MPDZ, FGF13, PGK1, ZFYVE28, LCORL, ZDHHC15, FAM177A1, AKIRIN2, LUZP2, AACS, PLS3, LARS2, CEP170B, PHC3, DNAJC24, WSCD1, FAM194C, COBL, EQTN, SLC22A15, NMD3, EPB41L3, GPX3, STXBP5, MYB, ELMOD3, PRKAR2A, MYRIP, TRAK1, ARMC1, INSL5, COL4A2, AHCYL2, NCAM1, L1TD1, ZNF420, SMYD2, TTC39B, GALNT14, FOXN2, HNRNPD, LAMP2, ERC1, KCNIP1, ESF1, TDRD5, NLGN4X, DRD5, EFCAB3, KIAA1328, DDHD1, MEF2C, EIF2D, RGS16, SLC8A3, ST6GALNAC5, MRPL15, NYX, RPS6KC1, SLC39A10, PMFBP1, OCA2, SPACA3, PCDH18, TRAPPC12, CPEB3, SYVN1, TANC2, PLEKHA7, TMEM114, KDM4C, HUWE1, MAGI2, NHS, PUM1, ARL6IP5, KRTAP4-12, ACIN1, DNAH6, ARRDC3, IFT54, TLR2, BICD1, OR4F15, MROH9, CAPN13, GARIN1A, WDR72, PBDC1, MAST4, CNTLN, ELF2, TMLHE, SMARCD3, PRKX, NUP205, KLF13, MMD, RPL32, PPFIBP1, PCNX1, PTPRZ1, KRTAP19-3, MC3R, LRCH1, SEC61G, USH2A, CCDC90B, ADCK2, RHEX, GPR132, DLG3, DIMT1, DHX30, F11, ADGRV1, TSHZ3, VAMP4, CNTNAP5, REPS1, INSR, CTNNB1, LGR6, CDH5, TMEM131, OXR1, IPCEF1, CENPE, NBPF14, LMF1, RSPH3, ADAMTS20, CLMP, STRA8, DYNC1I1, GPR156, STT3B, HEATR5A, TANC1, SP100, VPS54, DCBLD2, FAM110C, PRP4K, HS2ST1, C10orf120, BARX2, VCX, GPR107, CCNB1, RPA4, SRGAP1, MARCKS, SNX29, MCTP2, SPRY2, SH3KBP1, CEP128, RB1CC1, TPRG1L, SIM2, PFAS, ACTL8, TMEM132D, MEOX1, COQ5, SSMEM1, SCFD2, LRIF1, STOML1, ULK4, CAMTA1, PTGER4, UBE2D3, DAP, KRTAP19-8, FOXA2, DEPDC5, TNFRSF21, FLYWCH1, GUCA2B, FYCO1, GLRA2, KIF2A, MYO3B, GRID1, XCR1, SRGAP3, ZNF8, HERC4, HABP4, TUB, GLS, MOSPD1, LYPLA1, TMEM233, SSR2, TTC17, FMN2, OR4D6, DCAF12L2, RPUSD2, PARVG, ZFP36L1, HECTD1, SGSM3, LRIG3, FMR1NB, UNC80, SERP2, TEX29, LSM3, COMMD10, TNRC6B, STON2, SLC25A26, RUNX1, OR10AD1, BCL11B, SLC16A7, TSPAN11, PTPN11, DYNC1H1, C7orf25, GADD45B, KLHL27, PFKFB4, MAPK8, ENOX1, TBCA, PLEKHB1, HMGA2, PNPLA4, STX16, LRRN2, ZNF233, NCOA5, UPB1, SUCLG2, LRCH3, SLC1A3, DUSP5, FIS1, KCTD3, CACNA1C, PTBP1, ICA1L, ANKRD7, STEAP4, WDR64, MRPS25, ZNF273, TKT, IGSF21, ATG7, FGF23, ZNF385D, MLXIPL, SESN3, ZIC3, DIPK2A, KCNA5, NELFB, ADGRL3, CTH, MLEC, MTHFD1L, DMBT1, SLC38A9, ZC4H2, CALCB, CRLF1, CDKAL1, FANCC, MOCS1, TENM1, STK32B, TBL1XR1, IL1RAPL2, MCCC2, TET2, QPCT, EYA1, KLHDC8B, LHFPL1, SOCS7, SLC46A1, GAPVD1, AADAT, KCNK5, COXFA4, PRDM5, TMEM184C, HAT1, PLA2G5, NGB, SLCO5A1, FCRL1, KCNK1, THSD7B, ZNF180, NRXN3, ANKEF1, VGLL4, AJAP1, SOS2, CNOT6L, SGPP1, SVOPL, ASB18, CLASP1, CPNE2, PPP1R13B, KCNH7, SPACA7, ADGRL2, ZNF558, CPNE8, SNX27, RPGRIP1, TLE4, H2BC21, DUSP19, PCTP, CYP4F22, LRRC38, AEBP2, KALRN, QKI, SCARF2, DHX9, ARHGAP44, ADAR, AKAP7, KCNMB1, C1orf21, KCNV1, ADGRG6, SETD1A, TSN, RFPL4B, MLYCD, FAS, FHIP1A, NCOA1, OLIG3, MSI2, OTOR, ZNF320, TMEM108, PRKCE, JAK1, CAVIN4, PHRF1, TMEM18, LRRC4C, CASR, UTS2, CA2, AASDHPPT, PZP, EVL, GPHN, CNTNAP2, GMEB1, NFKBIZ, VWA3B, NPSR1, DUSP1, CFAP300, SYNDIG1, CEP350, SAMHD1, TPBG, CADPS, RHOT1, CCSER1, ALMS1, SOS1, BMX, PRNP, GCNT3, TNS3, FUT8, RPTOR, NEURL1, JPH2, MBL2, THAP4, SPOCK2, CYC1, MYO10, PARD3, SNX10, SUDS3, CCND2, SCN8A, HCK, EGR2, TSPAN2, CACNA2D2, GPATCH2L, STK38, NANOG, FYB2, FSTL5, ZNF423, SYNCRIP, OTP, SLC18B1, ADAM2, FIGN, POU3F4, ELAPOR2, CD84, STOX1, PDHB, HCN4, PFDN4, AZIN1, POTEG, PTGDR, HECA, TLR5, TRAIP, IRS2, TDRD1, NSG2, RAPGEF2, KCNH5, SMAD3, DIPK1A, STK39, PBRM1, GPR19, FTCDNL1, VPS45, CTPS2, DMRTA2, CPAMD8, ASIC2, RGS22, ADRA2A, MMS19, OTOGL, ZNF711, ITPR2, TEX11, ZNRF2, DYNLT3, GRIK2, SMIM18, HOOK1, DARS1, DHFR, PRSS38, IDE, DOCK2, TNFAIP3, FAM78B, COTL1, AK5, CPOX, POLQ, SLC22A1, COL22A1, PCNX2, FILIP1L, KATNAL1, RNF41, KLHL13, RBMS2, POT1, IGF1R, KBTBD2, ZNF618, DTNBP1, DAPK1, ALCAM, TMEM254, SLC12A6, OTOL1, CHIC2, XYLB, CDH18, GLCCI1, PTBP2, RERE, GHITM, INPP4A, MAP10, ZXDA, TAFA2, PHACTR3, FHAD1, STXBP4, ZBTB20, KRABD3, FNBP1, AGPAT5, CT83, PNRC1, PRR14L, TMEM59, CSNK1E, FAM171B, TSHZ1, DUSP9, PCDH17, NIT2, FOXN1, PJA1, SLC7A9, MTUS1, PPP4R3C, BACH1, NCF2, ATG5, BAP1, TRAM1L1, ANKRD50, GPATCH2, ASAH1, PTPRM, TENT5C, LMBR1, SERPINA1, VIPR1, NFAM1, SP3, AP1M1, JADE2, MTERF1, POU2AF2, FAM25A, UBQLNL, ZNF611, C3orf62, YARS2, MAGEC2, OLFM3, LEPR, HECTD4, PPA1, BAAT, PLPP2, FAM219A, PCDH15, DOCK10, ZNF165, IFNLR1, CUL3, SORBS1, NETO2, KBTBD6, QTRT2, CYB5R4, ZCCHC13, RFT1, GNG4, CDYL, ISX, FTH1, GPAT3, C10orf88, CTNND2, SFMBT1, MARCHF8, SYNJ2, SNX11, GEMIN8, RBM20, HAO1, COX5B, ACKR2, CDK17, SLMAP, CELF4, ZNF275, GATA3, KRTAP4-4, MAP3K15, HFM1, NNAT, KAZN, CD82, CCNJ, PKP1, PTPRK, TOM1, CDCA7, FOXK1, MIS18BP1, NRP1, PPM1D, STRIT1, BRWD3, SPPL3, RBP2, NMBR, UBE2N, COLGALT1, ASCC3, MEMO1, TFEC, STK26, ZMAT1, GNA12, ICA1, CRYL1, FTO, GALNT2, VPREB1, GUCY2F, GRK4, HTR1E, C1orf94, C6orf118, SEPTIN7, WASF3, TMEM229B, GHRL, CEP85, ZNF217, ENTPD8, SPIN1, MCRIP1, PACSIN2, ANKRD46, KLHL4, LYST, S100G, PTPN5, TAFA4, IRAG2, DPYSL2, SLC9C2, CEP112, ANKS1B, FAM161A, FAM43B, RIMS2, NEB, C5orf63, RALYL, PCLO, ALK, FLVCR1, DDX53, NOS1AP, MNAT1, MGAT4A, ANKRD28, TECRL, SPHKAP, DNAJB4, NXT2, PA2G4, FBXO33, FAM135B, SUPT20HL1, LRFN5, FCRL5, OSBPL10, CTHRC1, RD3, GLOD5, GRM7, ETAA1, WARS2, ADAMTSL1, GALNT15, SYN3, GALNT17, LOC389831, ZNF621, BKGD, JADE1, KLHL36, ACRV1, SGO1, KBTBD8, WBP2NL, ITGB1BP2, NOAZFP, ECI2, FAM47C, TPK1, ZNF219, VIL1, CYRIA, PLEKHG1, SDHAF3, FBL, ZNF592, SPATA17, CHUK, MKI67, ZFPM2, ATP11B, SKOR1, GNB1, HRG, INTU, CPAP, TRAPPC8, FAM81B, SLITRK6, CHRDL2, LYZ, NDC1, PSMA8, GRAMD1C, APEH, HARS1, ENOX2, ANKRD55, COL18A1, PLK2, MAGEB5, TP53TG3B, FRMD6, MYO1D, RAB13, SHOC2, TCEAL4, ARID1B, CYSTM1, RAPGEF1, CCNJL, CSMD3, AHSG, MAPK10, PLET1, LDAH, NUP35, CPA2, EXOG, SMARCA1, SRPK2, ROBO2, ST6GAL1, MEX3B, SCYL3, HHIP, CYTH4, FNBP1L, RBL2, LIFR, WWC1, RAP1B, COL8A1, ATP2B2, ARF4, LARP1B, TBC1D4, LRRIQ3, ZNF557, IL18R1, CRTAM, TEAD1, CTNNA2, HAPLN1, SPTLC2, AMBN, FZD8, NT5E, ECT2L, PCDH20, RHAG, SNX2, NR1H4, NR2C2, TSPAN18, DDX59, ZNF33B, H3-3A, MAP4K4, UBE2QL1, TCFL5, RARS2, GBX1, RND3, PTPRJ, RUBCN, CBLN1, TBX2, DEFA6, IHO1, ZNF853, RDX, KLHDC4, SPTY2D1, GPR158, UBR2, FZD7, METTL15, KLF5, TXNL1, ILDR1, SLITRK1, MAML1, IL17RD, PPP1R3A, CD83, NEK10, ASAP1, BEX3, SV2B, TTN, SNX7, MAF, MAP4, FERMT2, ANXA1, AR, BCL2L11, SPECC1L, PDK3, LYPD3, ECHDC1, ESD, SSUH2, NFIB, GRM6, AFF2, GYPC, RYK, TMEM232, BRCC3, CEP97, VAV2, TRAPPC3L, CACNA2D3, SKAP1, EPB41L4A, CRP, NCMAP, NKAIN2, SHISA2, ZNF638, HTR1A, CD86, SBF2, TMC3, SLC24A4, PIGA, TSR2, MVB12B, CD44, SEMA3B, STAC, LCE4A, WWOX, MARK3, BRINP2, TSPYL4, CEP164, TDP1, TRPV2, CCK, FGD5, CREBBP, CCDC138, DAZL, TENM3, RAB2A, PLEK2, IFT70A, CCDC171, EXTL2, DYRK4, MAP2K5, SMURF1, ROBO1, EBNA1BP2, CDC42EP4, TP53TG3, SS18, TPM1, EEF2KMT, TESC, CD14, KCNU1, EREG, KHDC1, STEAP1, NOVA1, CARNMT1, PREX1, ZNF765, LRRC17, ADAM17, ZRANB3, CHAMP1, TRIM5, PPT1, MTHFD2L, UBN2, SATB1, PTPRD, GREB1L, GALNTL6, CAV2, VEZF1, CTNNAL1, LYPD6B, JARID2, FAM13B, RLF, H2BC11, FAXC, UEVLD, TTC8, PLPP3, SSC5D, SDK1, BCHE, MAP3K7, PGRMC1, ST18, ZBTB18, PNMA5, CSTPP1, ONECUT1, PCDH9, OXTR, SLC30A8, KCNIP4, CHCHD6, XKR9, GMPS, ZNF567, TRIO, SLC35F3, PLA2G7, R3HDM2, TPRA1, EPHX1, ZNF622, SCAPER, DNPEP, TRIM67, BANP, KLF4, LRRC49, OR8B8, GBP3, NMNAT3, PPP2R5C, RNF216, NUCB2, CTNND1, BRINP1, PTPRG, TMTC2, CRIPTO3, TBC1D5, CFAP44, SHISA6, GCLM, PIP, LDB2, PLA2G4A, ZNF493, S100A11, ACSM6, HMCN1, EDA, CD226, LGALSL, RASSF8, CABIN1, SGIP1, SLC4A10, GALNT11, HS3ST5, KIAA1217, DRC8, ITSN1, CKAP5, PLEKHM3, UNC79, EDN2, NFIA, RIMBP2, ANGEL2, KANK1, SPRED2, TTC7B, BHLHE40, HYAL1, SPIC, CMAS, RAB39A, ARHGAP35, DPP4, SPATA2, SECISBP2, PTK2, ADAMTS17, IFNE, ST3GAL1, TMEM135, C1orf74, RGS7, BBS9, ZNF100, LACTB2, HECTD2, ZNF573, KRTAP1-5, OR52W1, AKAP6, ANKRD11, CYLC1, SCN5A, UBA3, WIPF1, TBC1D20, ADCY10, TCF4, ZNF521, KIF6, DTNA, INTS2, TNPO2, GALNT16, MAT2B, OXA1L, LRMDA, PRKAR2B, KRABD4, NICOL1, PISD, SEC61A1, FGD1, PTPRO, CDKN3, AFAP1, SGPP2, DSP, ASXL3, SGO2, NR2F2, SI, FAM170A, RHOU, SMAD9, BMP6, GNAI1, STYX, POU1F1, SLC30A5, ATP7A, ENTPD1, TMEM252, RHOB, AGBL4, RGS2, WDR89, RTN1, ZNF777, RDH10, COX10, DENND1A, INO80D, IL12A, UBXN2B, LIX1, GPN3, CYLD, KIAA0040, WIPI2, RPS6KB1, ZFAND6, NUP210, ERCC4, RBMS3, FRMD4A, MON2, EFCAB5, RPS6KA2, ASCL2, TFCP2L1, RAPGEF4, SAV1, MAGEE1, KCNMA1, NXPH1, SLFN11, ATXN7, DNAJC10, ST8SIA4, ELL2, RPL5, ENAH, SLC19A1, VPS36, CLINT1, ZNF445, MANF, AKAP9, MTNR1B, PPARA, FANCB, SIAH3, TCERG1L, GPAM, HIVEP1, CYP26B1, EFCC1, EPHA4, HBS1L, PRMT3, LNPEP, JAZF1, MYH11, ERC2, PURG, DAG1, PPDPFL, ATL1, BCAS3, ARHGEF16, PCP4L1, HSF2, UTRN, CPVL, TCP11, GFI1, ZNF616, PHKA1, RAB2B, SLC9A7, BUB3, DIP2C, SMCO4, PCBD2, C1orf87, DPYSL3, MOBP, ABCA3, TIPARP, RIOK2, MCC, POPDC2, KLRC1, SEC11A, RAD21L1, OR2AT4, PDE11A, SHH, RORB, CLDN34, MYLK, NRK, DYNC1I2, C11orf24, ENOPH1, LRRC7, M6PR, UBE2T, RBM41, USP29, TAC1, GUF1, PRICKLE2, MBNL1, SERPINA9, LNX2, DUSP6, VDAC3, VGLL3, XPR1, SAMSN1, ZDHHC23, NECTIN1, KCTD18, AKAP12, SPON1, GSDME, CFAP299, MAEA, KLF16, PABIR3, ZNF608, GTPBP8, AKTIP, DENND4A, RGPD3, SLC7A8, PKHD1, TRAPPC2, RAB4A, PIRT, ZNF98, NFE2L3, GNS, BEND2, GLRX3, SMIM11, PSMC1, PPP1R12B, RTL4, CELSR1, PRSS54, OTUD7A, TAF6, SLC16A12, NPAT, FSHR, TNS2, KPNA3, COL25A1, SEPTIN11, SAMTOR, XPNPEP1, SASH1, ZHX2, RNF220, TBX3, FBXO5, TBC1D1, OPRM1, CYP2C8, ATAD2, ITGA6, KIF15, COPS8, UBE2E1, CTAGE1, PRPS2, PRRC2C, SHROOM4, GRM3, TAF1, H4C8, FAHD2B, CLMN, XCL2, SPIDR, PWWP3B, USP8, SLIT2, BARHL2, GRIA3, KCNK9, FKBP4, RIT1, DAAM1, PRKCB, EIF3E, FGR, RYR2, CMC1, ZFAND5, ZC3H12C, ZNF544, RPS4X, GFRA1, GPR68, CSRP2, FILIP1, SLC17A1, STMND1, LRIG1, MARCHF9, BRINP3, ARRDC4, NUMB, TOGARAM1, CYBRD1, ETS2, SUSD1, NUDT21, ATXN7L1, RGS5, AGAP6, APTX, GRAMD2A, KCTD4, RPS13, CACNA2D4, ALDH1L2, ARX, PHACTR1, ADCY1, TMX3, FAM241A, SETD3, CCDC170, BEND4, CFAP61, DCDC2, PAQR9, UPP2, UBE2V2, DTL, CARD11, CSNK2A2, HECW2, KCTD5, ELK4, PROS1, KIF13A, STARD5, BUD13, PDZD4, PSD3, BBX, ABAT, RTL5, OR6C1, CACNG3, MYO18B, GRAP2, ACTRT1, GYG2, KNOP1, SFTPD, RBM6, VHL, ATP12A, WDR44, CLIP1, CBFA2T2, P2RX7, CCND1, TRIM24, KIF21A, COL9A1, SMIM24, VWC2, SAP130, EYA4, MRGPRX2, FRAS1, PPARD, GPC5, RAD54L2, CDK13, TMEM89, RPUSD1, PDCD6IP, EGLN1, HTR1F, ANAPC7, KDM3B, SOX2, AIG1, MAOB, CCNH, CARMIL1, DDX3X, GNG12, CFAP20, SLC7A11, HELZ2, OR4D5, PRKG2, PLD5, NR5A2, FBXO34, DACH1, OR10V1, ANK1, NDFIP2, UNK, RLIM, PRDM13, IDH2, SLC8A1, GJA4, MORF4L1, CMYA5, SEC23IP, PKIA, TSPAN17, SH3BP4, CCDC28A, SPATA13, TCEA3, SLCO4C1, PCSK5, PLPP6, FZD10, MDGA2, TXN, HCLS1, PRICKLE1, GJA5, DNPH1, OSMR, ADAMTS9, MTX2, SMC1B, GAREM2, LRRN1, FOXP2, ACP3, ARHGAP36, NEDD9, RFTN1, RALGPS1, RXRG, HELB, SEMA3F, NPTX2, SCARA5, STIL, ELOA, PYROXD1, FMO4, ACTBL2, UCK1, EIF4E3, OR13A1, CHRAC1, DPF1, IKBKE, SIM1, CCN3, VIM, ZZEF1, HS6ST2, GOPC, ZCWPW2, PPP3CA, SYT14, INSC, DNALI1, SPINT3, SORL1, AOX1, DNAJC15, NEMP2, SYPL1, ATP2B4, IL17RB, TSEN2, MDH2, NR0B1, TMEM182, POTEA, NR3C1, PRKCH, SNRK, PKD2L1, EIPR1, SLC9A6, SAMD3, NXF2, CD109, PBX1, STK33, TOX, IPO5, DMRTC2, SLC22A2, KPLCE, COL14A1, SHC3, NUDT4, TCEAL7, FGF18, GPBP1, NALF2, PPFIBP2, ZNF729, TBCE, DPP6, ZNF208, HS3ST3A1
Column: Table_4.xlsx-WT_annotation-GENENAME

Paper: PMC7937961 (part 1 of 3)
